Paper: PMC4472810
Source: Rummagene, which extracts columns of genes from supplementary tables. Genes are given as human symbols even where the study used another organism, and not in the table's order.

Column: pone.0129820.s006.doc-0-Gene_Symbol
Caption: h showed the altered expression of 31 transcripts. Only 7 of these were annotated (**S2 Table**)  Differentially expressed genes: CC versus CG/GG.(DOC)  Click here for additional data file
Genes (13): DSC2 EIF1AY GZMH IL23R LGALS2 NLRP2 OR2L8 SAXO2 SERPINB10 STEAP4 SVBP TCL1A ZFY
